Paper: PMC10097812
Source: Rummagene, which extracts columns of genes from supplementary tables. Genes are given as human symbols even where the study used another organism, and not in the table's order.

Column: 41598_2023_32744_MOESM2_ESM.docx-0-Gene_symbol
Caption: Foster City, CA, USA. The 2−ΔΔCT method was used for data analysis22. Supplementary Table **S1**  Supplementary Information 2
Genes (8): ADORA2A, BCL2, CSF1, IL6, PTPN6, RAC2, SOCS3, STAT1

Column: 41598_2023_Article_32744.nxml--Gene_Symbol
Caption: I/R injury model, we performed transcriptome analysis using RNA-seq transcriptome array. A total of **1**  Expression levels of inflammation-related differentially expressed genes between the OGD and non-OGD groups and the OGD and OGD + PDRN groupsCSF1IL-6STAT1PTPN6RAC2
Genes (5): CSF1, IL6, PTPN6, RAC2, STAT1
